Paper: PMC11373706
Source: Rummagene, which extracts columns of genes from supplementary tables. Genes are given as human symbols even where the study used another organism, and not in the table's order.

Column: tvst-13-9-4.nxml-Table_1-Search_Terms_Mutation_Molecular_Reference
Genes (5): ABCA4 BLOC1S3 PAX6 RB1 OPA1
